Gene lists read by software from the paper's tables and supplementary files (Rummagene). Names were converted to human gene symbols, whatever the organism studied; row order is not kept.

Genes (8): C7, C12orf57, C5, C4A, C6, C2, C9, C3
Column: 41598_2021_Article_88072.nxml--Unnamed_0
Caption: Tested preservatives differently influenced the growth dynamic of target bacteria (Table **3**)  Activity of the different combination of preservatives tested on growth dynamic expressed as % of inhibitionC1C2C3C4C5C6C7C8C9C10C11

Paper: PMC8062602
